Source: Rummagene, which extracts columns of genes from supplementary tables. Genes are given as human symbols even where the study used another organism, and not in the table's order.

Genes (7): OLFML3, PCDHB16, TIMM10B, XXYLT1, ZDHHC16, ZNF227, ZNRF3
Column: 41540_2019_90_MOESM4_ESM.xlsx-CRC_GeneSets-Unnamed_1156
Caption: of the data, the clusters of co-expression (subsequently referred to as modules, Supplemental Table **2**)  Supplemental Table 2

Genes (6): OMD, PCDHGA4, TIMM13, ZDHHC17, ZNF230, ZP2
Column: 41540_2019_90_MOESM4_ESM.xlsx-CRC_GeneSets-Unnamed_1157
Caption: of the data, the clusters of co-expression (subsequently referred to as modules, Supplemental Table **2**)  Supplemental Table 2

Genes (6): ORAI3, PCED1B, TIMM29, YJEFN3, ZFP91, ZSWIM1
Column: 41540_2019_90_MOESM4_ESM.xlsx-CRC_GeneSets-Unnamed_1158
Caption: of the data, the clusters of co-expression (subsequently referred to as modules, Supplemental Table **2**)  Supplemental Table 2

Genes (7): OSBPL6, PCOLCE, TIMM44, ZACN, ZFR, ZNF234, ZSWIM3
Column: 41540_2019_90_MOESM4_ESM.xlsx-CRC_GeneSets-Unnamed_1159
Caption: of the data, the clusters of co-expression (subsequently referred to as modules, Supplemental Table **2**)  Supplemental Table 2

Genes (6): OSBPL8, PCOLCE2, TIMM50, ZKSCAN8, ZNF235, ZSWIM5
Column: 41540_2019_90_MOESM4_ESM.xlsx-CRC_GeneSets-Unnamed_1160
Caption: of the data, the clusters of co-expression (subsequently referred to as modules, Supplemental Table **2**)  Supplemental Table 2

Genes (6): OSMR, PCP4, TIRAP, ZBTB14, ZMYM6, ZNF248
Column: 41540_2019_90_MOESM4_ESM.xlsx-CRC_GeneSets-Unnamed_1161
Caption: of the data, the clusters of co-expression (subsequently referred to as modules, Supplemental Table **2**)  Supplemental Table 2

Genes (6): OSR1, PCSK5, TJAP1, ZBTB17, ZNF253, ZNF32
Column: 41540_2019_90_MOESM4_ESM.xlsx-CRC_GeneSets-Unnamed_1162
Caption: of the data, the clusters of co-expression (subsequently referred to as modules, Supplemental Table **2**)  Supplemental Table 2

Genes (6): OSTM1, PDE1A, TKFC, ZC3H7A, ZNF256, ZNF33A
Column: 41540_2019_90_MOESM4_ESM.xlsx-CRC_GeneSets-Unnamed_1163
Caption: of the data, the clusters of co-expression (subsequently referred to as modules, Supplemental Table **2**)  Supplemental Table 2

Genes (6): MEAK7, P2RY14, PDE2A, ZDHHC1, ZNF142, ZNF257
Column: 41540_2019_90_MOESM4_ESM.xlsx-CRC_GeneSets-Unnamed_1164
Caption: of the data, the clusters of co-expression (subsequently referred to as modules, Supplemental Table **2**)  Supplemental Table 2

Genes (6): P3H1, PDE5A, TLN1, ZDHHC14, ZNF143, ZNF260
Column: 41540_2019_90_MOESM4_ESM.xlsx-CRC_GeneSets-Unnamed_1165
Caption: of the data, the clusters of co-expression (subsequently referred to as modules, Supplemental Table **2**)  Supplemental Table 2

Genes (6): P3H4, PDE10A, TLX1, ZFP57, ZNF146, ZNF266
Column: 41540_2019_90_MOESM4_ESM.xlsx-CRC_GeneSets-Unnamed_1166
Caption: of the data, the clusters of co-expression (subsequently referred to as modules, Supplemental Table **2**)  Supplemental Table 2

Genes (6): P4HA1, PDGFA, TM7SF2, ZKSCAN7, ZNF165, ZNF268
Column: 41540_2019_90_MOESM4_ESM.xlsx-CRC_GeneSets-Unnamed_1167
Caption: of the data, the clusters of co-expression (subsequently referred to as modules, Supplemental Table **2**)  Supplemental Table 2

Genes (6): P4HA2, PDGFB, PGAP6, ZMYND10, ZNF184, ZNF273
Column: 41540_2019_90_MOESM4_ESM.xlsx-CRC_GeneSets-Unnamed_1168
Caption: of the data, the clusters of co-expression (subsequently referred to as modules, Supplemental Table **2**)  Supplemental Table 2

Genes (6): P4HA3, PDGFC, TMEM86B, ZNF195, ZNF274, ZNF37A
Column: 41540_2019_90_MOESM4_ESM.xlsx-CRC_GeneSets-Unnamed_1169
Caption: of the data, the clusters of co-expression (subsequently referred to as modules, Supplemental Table **2**)  Supplemental Table 2

Genes (5): PABPC4L, PDGFD, TMEM98, ZNF239, ZNF283
Column: 41540_2019_90_MOESM4_ESM.xlsx-CRC_GeneSets-Unnamed_1170
Caption: of the data, the clusters of co-expression (subsequently referred to as modules, Supplemental Table **2**)  Supplemental Table 2

Genes (6): PABPC5, PDGFRA, TMEM120B, ZNF114, ZNF292, ZNF317
Column: 41540_2019_90_MOESM4_ESM.xlsx-CRC_GeneSets-Unnamed_1171
Caption: of the data, the clusters of co-expression (subsequently referred to as modules, Supplemental Table **2**)  Supplemental Table 2

Genes (5): PACS1, PDGFRB, TMEM126A, ZNF155, ZNF302
Column: 41540_2019_90_MOESM4_ESM.xlsx-CRC_GeneSets-Unnamed_1172
Caption: of the data, the clusters of co-expression (subsequently referred to as modules, Supplemental Table **2**)  Supplemental Table 2

Genes (6): PALLD, PDGFRL, TMEM126B, ZNF205, ZNF311, ZNF480
Column: 41540_2019_90_MOESM4_ESM.xlsx-CRC_GeneSets-Unnamed_1173
Caption: of the data, the clusters of co-expression (subsequently referred to as modules, Supplemental Table **2**)  Supplemental Table 2

Genes (5): PALM, PDLIM2, TMEM127, ZNF320, ZNF485
Column: 41540_2019_90_MOESM4_ESM.xlsx-CRC_GeneSets-Unnamed_1174
Caption: of the data, the clusters of co-expression (subsequently referred to as modules, Supplemental Table **2**)  Supplemental Table 2

Genes (6): PALM2AKAP2, PDLIM3, TMEM134, ZNF316, ZNF326, ZNF511
Column: 41540_2019_90_MOESM4_ESM.xlsx-CRC_GeneSets-Unnamed_1175
Caption: of the data, the clusters of co-expression (subsequently referred to as modules, Supplemental Table **2**)  Supplemental Table 2

Genes (5): PDLIM4, TMEM135, ZNF329, ZNF358, ZNF597
Column: 41540_2019_90_MOESM4_ESM.xlsx-CRC_GeneSets-Unnamed_1176
Caption: of the data, the clusters of co-expression (subsequently referred to as modules, Supplemental Table **2**)  Supplemental Table 2

Genes (6): PALMD, PDLIM7, TMEM138, ZNF345, ZNF366, ZNF620
Column: 41540_2019_90_MOESM4_ESM.xlsx-CRC_GeneSets-Unnamed_1177
Caption: of the data, the clusters of co-expression (subsequently referred to as modules, Supplemental Table **2**)  Supplemental Table 2

Genes (6): PAM, PDPN, TMEM147, ZNF346, ZNF486, ZNF654
Column: 41540_2019_90_MOESM4_ESM.xlsx-CRC_GeneSets-Unnamed_1178
Caption: of the data, the clusters of co-expression (subsequently referred to as modules, Supplemental Table **2**)  Supplemental Table 2

Genes (6): PANX1, PDZD2, TMEM160, ZNF347, ZNF497, ZNF664
Column: 41540_2019_90_MOESM4_ESM.xlsx-CRC_GeneSets-Unnamed_1179
Caption: of the data, the clusters of co-expression (subsequently referred to as modules, Supplemental Table **2**)  Supplemental Table 2

Genes (6): PAPSS1, PDZRN3, TMEM161A, ZNF350, ZNF516, ZNF669
Column: 41540_2019_90_MOESM4_ESM.xlsx-CRC_GeneSets-Unnamed_1180
Caption: of the data, the clusters of co-expression (subsequently referred to as modules, Supplemental Table **2**)  Supplemental Table 2

Genes (5): PARD3B, PDZRN4, TMEM170A, ZNF383, ZNF536
Column: 41540_2019_90_MOESM4_ESM.xlsx-CRC_GeneSets-Unnamed_1181
Caption: of the data, the clusters of co-expression (subsequently referred to as modules, Supplemental Table **2**)  Supplemental Table 2

Genes (6): PARD6G, PEA15, TMEM184B, ZNF396, ZNF584, ZRANB3
Column: 41540_2019_90_MOESM4_ESM.xlsx-CRC_GeneSets-Unnamed_1182
Caption: of the data, the clusters of co-expression (subsequently referred to as modules, Supplemental Table **2**)  Supplemental Table 2

Genes (6): PARVA, PEAR1, TMEM186, ZNF404, ZNF596, ZUP1
Column: 41540_2019_90_MOESM4_ESM.xlsx-CRC_GeneSets-Unnamed_1183
Caption: of the data, the clusters of co-expression (subsequently referred to as modules, Supplemental Table **2**)  Supplemental Table 2

Genes (5): PBX1, PECAM1, ZNF415, ZNF599, ZWINT
Column: 41540_2019_90_MOESM4_ESM.xlsx-CRC_GeneSets-Unnamed_1184
Caption: of the data, the clusters of co-expression (subsequently referred to as modules, Supplemental Table **2**)  Supplemental Table 2

Genes (5): PBX3, PEG3, TMEM205, ZNF416, ZNF660
Column: 41540_2019_90_MOESM4_ESM.xlsx-CRC_GeneSets-Unnamed_1185
Caption: of the data, the clusters of co-expression (subsequently referred to as modules, Supplemental Table **2**)  Supplemental Table 2

Genes (5): PCBP3, PELI2, TMEM208, ZNF417, ZNF688
Column: 41540_2019_90_MOESM4_ESM.xlsx-CRC_GeneSets-Unnamed_1186
Caption: of the data, the clusters of co-expression (subsequently referred to as modules, Supplemental Table **2**)  Supplemental Table 2

Genes (5): PCDH9, PENK, TMEM216, ZNF426, ZNF768
Column: 41540_2019_90_MOESM4_ESM.xlsx-CRC_GeneSets-Unnamed_1188
Caption: of the data, the clusters of co-expression (subsequently referred to as modules, Supplemental Table **2**)  Supplemental Table 2

Genes (5): PCDH12, PER3, TMEM218, ZNF430, ZNF808
Column: 41540_2019_90_MOESM4_ESM.xlsx-CRC_GeneSets-Unnamed_1189
Caption: of the data, the clusters of co-expression (subsequently referred to as modules, Supplemental Table **2**)  Supplemental Table 2

Genes (5): PCDH18, PGM2L1, TMEM258, ZNF439, ZNF883
Column: 41540_2019_90_MOESM4_ESM.xlsx-CRC_GeneSets-Unnamed_1191
Caption: of the data, the clusters of co-expression (subsequently referred to as modules, Supplemental Table **2**)  Supplemental Table 2

Genes (5): PCDHB2, PGM5, TMEM259, ZNF440, ZP1
Column: 41540_2019_90_MOESM4_ESM.xlsx-CRC_GeneSets-Unnamed_1192
Caption: of the data, the clusters of co-expression (subsequently referred to as modules, Supplemental Table **2**)  Supplemental Table 2

Genes (5): PCDHB5, PHC1, TNFRSF1A, ZNF443, ZSCAN12
Column: 41540_2019_90_MOESM4_ESM.xlsx-CRC_GeneSets-Unnamed_1194
Caption: of the data, the clusters of co-expression (subsequently referred to as modules, Supplemental Table **2**)  Supplemental Table 2

Genes (5): PCDHB6, PHC2, TNFRSF12A, ZNF451, ZSWIM9
Column: 41540_2019_90_MOESM4_ESM.xlsx-CRC_GeneSets-Unnamed_1195
Caption: of the data, the clusters of co-expression (subsequently referred to as modules, Supplemental Table **2**)  Supplemental Table 2

Genes (5): LINGO2, PCDHGA4, PHYHD1, TOMM40, ZNF490
Column: 41540_2019_90_MOESM4_ESM.xlsx-CRC_GeneSets-Unnamed_1200
Caption: of the data, the clusters of co-expression (subsequently referred to as modules, Supplemental Table **2**)  Supplemental Table 2

Genes (5): LIPE, PCED1B, PI4K2A, TOP3B, ZNF492
Column: 41540_2019_90_MOESM4_ESM.xlsx-CRC_GeneSets-Unnamed_1201
Caption: of the data, the clusters of co-expression (subsequently referred to as modules, Supplemental Table **2**)  Supplemental Table 2

Genes (5): LLGL1, PCOLCE, PI15, TOX3, ZNF493
Column: 41540_2019_90_MOESM4_ESM.xlsx-CRC_GeneSets-Unnamed_1202
Caption: of the data, the clusters of co-expression (subsequently referred to as modules, Supplemental Table **2**)  Supplemental Table 2

Genes (5): LMO1, PCP4, PIEZO2, TP53INP2, ZNF501
Column: 41540_2019_90_MOESM4_ESM.xlsx-CRC_GeneSets-Unnamed_1204
Caption: of the data, the clusters of co-expression (subsequently referred to as modules, Supplemental Table **2**)  Supplemental Table 2

Genes (5): LMTK3, PDE1A, PKD2, TRAF7, ZNF506
Column: 41540_2019_90_MOESM4_ESM.xlsx-CRC_GeneSets-Unnamed_1206
Caption: of the data, the clusters of co-expression (subsequently referred to as modules, Supplemental Table **2**)  Supplemental Table 2

Genes (5): LNP1, PDE2A, PKIA, TRAIP, ZNF507
Column: 41540_2019_90_MOESM4_ESM.xlsx-CRC_GeneSets-Unnamed_1207
Caption: of the data, the clusters of co-expression (subsequently referred to as modules, Supplemental Table **2**)  Supplemental Table 2

Genes (5): LOXL4, PGM5, PLXDC2, UBFD1, ZNF600
Column: 41540_2019_90_MOESM4_ESM.xlsx-CRC_GeneSets-Unnamed_1235
Caption: of the data, the clusters of co-expression (subsequently referred to as modules, Supplemental Table **2**)  Supplemental Table 2

Genes (5): LRAT, PHC1, PLXNA1, UBXN1, ZNF607
Column: 41540_2019_90_MOESM4_ESM.xlsx-CRC_GeneSets-Unnamed_1237
Caption: of the data, the clusters of co-expression (subsequently referred to as modules, Supplemental Table **2**)  Supplemental Table 2

Genes (5): LRGUK, PHF21A, PMP22, UHRF1, ZNF611
Column: 41540_2019_90_MOESM4_ESM.xlsx-CRC_GeneSets-Unnamed_1239
Caption: of the data, the clusters of co-expression (subsequently referred to as modules, Supplemental Table **2**)  Supplemental Table 2

Genes (5): LRP1B, PHLDA3, PNMA1, UNC79, ZNF613
Column: 41540_2019_90_MOESM4_ESM.xlsx-CRC_GeneSets-Unnamed_1240
Caption: of the data, the clusters of co-expression (subsequently referred to as modules, Supplemental Table **2**)  Supplemental Table 2

Genes (5): LRP2BP, PHLDB2, PNMA2, UNC93B1, ZNF614
Column: 41540_2019_90_MOESM4_ESM.xlsx-CRC_GeneSets-Unnamed_1241
Caption: of the data, the clusters of co-expression (subsequently referred to as modules, Supplemental Table **2**)  Supplemental Table 2

Genes (5): LRP5, PHTF2, PNMA8A, UNKL, ZNF615
Column: 41540_2019_90_MOESM4_ESM.xlsx-CRC_GeneSets-Unnamed_1242
Caption: of the data, the clusters of co-expression (subsequently referred to as modules, Supplemental Table **2**)  Supplemental Table 2

Genes (5): LRRC27, PI4K2A, PODXL, UQCC3, ZNF621
Column: 41540_2019_90_MOESM4_ESM.xlsx-CRC_GeneSets-Unnamed_1244
Caption: of the data, the clusters of co-expression (subsequently referred to as modules, Supplemental Table **2**)  Supplemental Table 2

Genes (5): LRRC28, PI15, POPDC2, UQCR11, ZNF624
Column: 41540_2019_90_MOESM4_ESM.xlsx-CRC_GeneSets-Unnamed_1245
Caption: of the data, the clusters of co-expression (subsequently referred to as modules, Supplemental Table **2**)  Supplemental Table 2

Genes (5): LRRC43, PIAS3, POSTN, USB1, ZNF627
Column: 41540_2019_90_MOESM4_ESM.xlsx-CRC_GeneSets-Unnamed_1246
Caption: of the data, the clusters of co-expression (subsequently referred to as modules, Supplemental Table **2**)  Supplemental Table 2

Genes (5): LRRC73, PIEZO2, PPEF1, USH1C, ZNF638
Column: 41540_2019_90_MOESM4_ESM.xlsx-CRC_GeneSets-Unnamed_1247
Caption: of the data, the clusters of co-expression (subsequently referred to as modules, Supplemental Table **2**)  Supplemental Table 2

Genes (5): LRRN2, PIM1, PPFIA2, USP7, ZNF639
Column: 41540_2019_90_MOESM4_ESM.xlsx-CRC_GeneSets-Unnamed_1248
Caption: of the data, the clusters of co-expression (subsequently referred to as modules, Supplemental Table **2**)  Supplemental Table 2

Genes (5): LRRN3, PINLYP, PPIC, USP28, ZNF649
Column: 41540_2019_90_MOESM4_ESM.xlsx-CRC_GeneSets-Unnamed_1249
Caption: of the data, the clusters of co-expression (subsequently referred to as modules, Supplemental Table **2**)  Supplemental Table 2

Genes (5): LRRTM1, PKD2, PPM1F, USP35, ZNF665
Column: 41540_2019_90_MOESM4_ESM.xlsx-CRC_GeneSets-Unnamed_1250
Caption: of the data, the clusters of co-expression (subsequently referred to as modules, Supplemental Table **2**)  Supplemental Table 2

Genes (5): LRRTM2, PKIA, PPP1R3C, USP49, ZNF675
Column: 41540_2019_90_MOESM4_ESM.xlsx-CRC_GeneSets-Unnamed_1251
Caption: of the data, the clusters of co-expression (subsequently referred to as modules, Supplemental Table **2**)  Supplemental Table 2

Genes (5): LRSAM1, PKIG, PPP1R12B, UTP4, ZNF678
Column: 41540_2019_90_MOESM4_ESM.xlsx-CRC_GeneSets-Unnamed_1252
Caption: of the data, the clusters of co-expression (subsequently referred to as modules, Supplemental Table **2**)  Supplemental Table 2

Genes (5): LRTM1, PLA1A, PPP1R14A, UVRAG, ZNF680
Column: 41540_2019_90_MOESM4_ESM.xlsx-CRC_GeneSets-Unnamed_1253
Caption: of the data, the clusters of co-expression (subsequently referred to as modules, Supplemental Table **2**)  Supplemental Table 2

Genes (5): LRTOMT, PLA2G4C, PPP1R18, VAC14, ZNF681
Column: 41540_2019_90_MOESM4_ESM.xlsx-CRC_GeneSets-Unnamed_1254
Caption: of the data, the clusters of co-expression (subsequently referred to as modules, Supplemental Table **2**)  Supplemental Table 2

Genes (5): LUZP2, PLA2G5, SLC66A3, VARS1, ZNF682
Column: 41540_2019_90_MOESM4_ESM.xlsx-CRC_GeneSets-Unnamed_1255
Caption: of the data, the clusters of co-expression (subsequently referred to as modules, Supplemental Table **2**)  Supplemental Table 2

Genes (5): LUZP4, PLAAT3, PRAF2, VEGFB, ZNF684
Column: 41540_2019_90_MOESM4_ESM.xlsx-CRC_GeneSets-Unnamed_1256
Caption: of the data, the clusters of co-expression (subsequently referred to as modules, Supplemental Table **2**)  Supplemental Table 2

Genes (5): LYPD3, PLAC9, PRCP, VPS4A, ZNF692
Column: 41540_2019_90_MOESM4_ESM.xlsx-CRC_GeneSets-Unnamed_1257
Caption: of the data, the clusters of co-expression (subsequently referred to as modules, Supplemental Table **2**)  Supplemental Table 2

Genes (5): LYPD4, PLAT, PRDM6, VPS11, ZNF700
Column: 41540_2019_90_MOESM4_ESM.xlsx-CRC_GeneSets-Unnamed_1258
Caption: of the data, the clusters of co-expression (subsequently referred to as modules, Supplemental Table **2**)  Supplemental Table 2

Genes (5): LZTR1, PLCL1, PRICKLE1, VPS51, ZNF708
Column: 41540_2019_90_MOESM4_ESM.xlsx-CRC_GeneSets-Unnamed_1261
Caption: of the data, the clusters of co-expression (subsequently referred to as modules, Supplemental Table **2**)  Supplemental Table 2

Genes (5): KRABD5, M1AP, PLEKHA4, PRICKLE2, VRK3
Column: 41540_2019_90_MOESM4_ESM.xlsx-CRC_GeneSets-Unnamed_1262
Caption: of the data, the clusters of co-expression (subsequently referred to as modules, Supplemental Table **2**)  Supplemental Table 2

Genes (5): MACROD2, PLEKHG2, PRKAA2, VWA1, ZNF721
Column: 41540_2019_90_MOESM4_ESM.xlsx-CRC_GeneSets-Unnamed_1263
Caption: of the data, the clusters of co-expression (subsequently referred to as modules, Supplemental Table **2**)  Supplemental Table 2

Genes (5): MAEL, PLEKHH2, PRKD1, WBP2, ZNF738
Column: 41540_2019_90_MOESM4_ESM.xlsx-CRC_GeneSets-Unnamed_1264
Caption: of the data, the clusters of co-expression (subsequently referred to as modules, Supplemental Table **2**)  Supplemental Table 2

Genes (5): MAGEA1, PLEKHH3, PRKG1, WDR18, ZNF749
Column: 41540_2019_90_MOESM4_ESM.xlsx-CRC_GeneSets-Unnamed_1265
Caption: of the data, the clusters of co-expression (subsequently referred to as modules, Supplemental Table **2**)  Supplemental Table 2

Genes (5): MAGEA3, PLEKHO2, PRND, WDR74, ZNF765
Column: 41540_2019_90_MOESM4_ESM.xlsx-CRC_GeneSets-Unnamed_1267
Caption: of the data, the clusters of co-expression (subsequently referred to as modules, Supplemental Table **2**)  Supplemental Table 2

Genes (5): MAGEA4, PLK2, PRNP, WDR83, ZNF766
Column: 41540_2019_90_MOESM4_ESM.xlsx-CRC_GeneSets-Unnamed_1268
Caption: of the data, the clusters of co-expression (subsequently referred to as modules, Supplemental Table **2**)  Supplemental Table 2

Genes (5): MAGEA8, PLOD1, PRR16, WDR90, ZNF776
Column: 41540_2019_90_MOESM4_ESM.xlsx-CRC_GeneSets-Unnamed_1270
Caption: of the data, the clusters of co-expression (subsequently referred to as modules, Supplemental Table **2**)  Supplemental Table 2

Genes (5): MAGEA10, PLPP1, PRRX1, WEE1, ZNF780B
Column: 41540_2019_90_MOESM4_ESM.xlsx-CRC_GeneSets-Unnamed_1272
Caption: of the data, the clusters of co-expression (subsequently referred to as modules, Supplemental Table **2**)  Supplemental Table 2

Genes (5): MAGEA12, PLPP7, PTGDS, WWP2, ZNF785
Column: 41540_2019_90_MOESM4_ESM.xlsx-CRC_GeneSets-Unnamed_1275
Caption: of the data, the clusters of co-expression (subsequently referred to as modules, Supplemental Table **2**)  Supplemental Table 2

Genes (5): MAGEB3, PLPPR2, PTGFR, XAB2, ZNF789
Column: 41540_2019_90_MOESM4_ESM.xlsx-CRC_GeneSets-Unnamed_1276
Caption: of the data, the clusters of co-expression (subsequently referred to as modules, Supplemental Table **2**)  Supplemental Table 2

Genes (5): MAGEC1, PLPPR4, PTGIR, XPO6, ZNF790
Column: 41540_2019_90_MOESM4_ESM.xlsx-CRC_GeneSets-Unnamed_1277
Caption: of the data, the clusters of co-expression (subsequently referred to as modules, Supplemental Table **2**)  Supplemental Table 2

Genes (5): MAGEC2, PLTP, PTGIS, XRCC1, ZNF791
Column: 41540_2019_90_MOESM4_ESM.xlsx-CRC_GeneSets-Unnamed_1278
Caption: of the data, the clusters of co-expression (subsequently referred to as modules, Supplemental Table **2**)  Supplemental Table 2

Genes (5): MAL, PLXDC1, PTHLH, YAP1, ZNF792
Column: 41540_2019_90_MOESM4_ESM.xlsx-CRC_GeneSets-Unnamed_1280
Caption: of the data, the clusters of co-expression (subsequently referred to as modules, Supplemental Table **2**)  Supplemental Table 2

Genes (5): MALRD1, PLXDC2, PTN, YIF1A, ZNF805
Column: 41540_2019_90_MOESM4_ESM.xlsx-CRC_GeneSets-Unnamed_1281
Caption: of the data, the clusters of co-expression (subsequently referred to as modules, Supplemental Table **2**)  Supplemental Table 2

Genes (5): MAP3K15, PMP22, PTPRS, ZBTB45, ZNF823
Column: 41540_2019_90_MOESM4_ESM.xlsx-CRC_GeneSets-Unnamed_1285
Caption: of the data, the clusters of co-expression (subsequently referred to as modules, Supplemental Table **2**)  Supplemental Table 2

Genes (5): MAP6, PNMA2, PTTG1IP, ZDHHC5, ZNF844
Column: 41540_2019_90_MOESM4_ESM.xlsx-CRC_GeneSets-Unnamed_1287
Caption: of the data, the clusters of co-expression (subsequently referred to as modules, Supplemental Table **2**)  Supplemental Table 2

Genes (5): MAP6D1, PNMA6A, PURG, ZDHHC7, ZNF846
Column: 41540_2019_90_MOESM4_ESM.xlsx-CRC_GeneSets-Unnamed_1288
Caption: of the data, the clusters of co-expression (subsequently referred to as modules, Supplemental Table **2**)  Supplemental Table 2

Genes (5): MAPK10, PNMA8A, PXDC1, ZDHHC8, ZNF850
Column: 41540_2019_90_MOESM4_ESM.xlsx-CRC_GeneSets-Unnamed_1289
Caption: of the data, the clusters of co-expression (subsequently referred to as modules, Supplemental Table **2**)  Supplemental Table 2

Genes (5): MAPK12, PODN, PXDN, ZER1, ZNF862
Column: 41540_2019_90_MOESM4_ESM.xlsx-CRC_GeneSets-Unnamed_1290
Caption: of the data, the clusters of co-expression (subsequently referred to as modules, Supplemental Table **2**)  Supplemental Table 2

Genes (5): MAPKAPK2, POPDC2, PYGO1, ZFPL1, ZNF891
Column: 41540_2019_90_MOESM4_ESM.xlsx-CRC_GeneSets-Unnamed_1292
Caption: of the data, the clusters of co-expression (subsequently referred to as modules, Supplemental Table **2**)  Supplemental Table 2

Genes (5): MAPT, POSTN, QKI, ZKSCAN2, ZNHIT6
Column: 41540_2019_90_MOESM4_ESM.xlsx-CRC_GeneSets-Unnamed_1293
Caption: of the data, the clusters of co-expression (subsequently referred to as modules, Supplemental Table **2**)  Supplemental Table 2

Genes (5): MAS1, PPFIA2, RAB5A, ZNF48, ZRANB2
Column: 41540_2019_90_MOESM4_ESM.xlsx-CRC_GeneSets-Unnamed_1295
Caption: of the data, the clusters of co-expression (subsequently referred to as modules, Supplemental Table **2**)  Supplemental Table 2

Genes (5): MASP1, PPIC, RAB7B, ZNF174, ZSCAN22
Column: 41540_2019_90_MOESM4_ESM.xlsx-CRC_GeneSets-Unnamed_1296
Caption: of the data, the clusters of co-expression (subsequently referred to as modules, Supplemental Table **2**)  Supplemental Table 2

Genes (5): MAST2, PPM1F, RAB23, ZNF200, ZSWIM6
Column: 41540_2019_90_MOESM4_ESM.xlsx-CRC_GeneSets-Unnamed_1297
Caption: of the data, the clusters of co-expression (subsequently referred to as modules, Supplemental Table **2**)  Supplemental Table 2

Genes (5): MATN1, PPP1R3C, RAB31, ZNF202, ZZZ3
Column: 41540_2019_90_MOESM4_ESM.xlsx-CRC_GeneSets-Unnamed_1298
Caption: of the data, the clusters of co-expression (subsequently referred to as modules, Supplemental Table **2**)  Supplemental Table 2

Genes (5): LOXL4, MGAM, PRRX2, RBMS2, ZNF646
Column: 41540_2019_90_MOESM4_ESM.xlsx-CRC_GeneSets-Unnamed_1321
Caption: of the data, the clusters of co-expression (subsequently referred to as modules, Supplemental Table **2**)  Supplemental Table 2

Genes (5): LPA, MGAM2, PSMD2, RBMS3, ZNF668
Column: 41540_2019_90_MOESM4_ESM.xlsx-CRC_GeneSets-Unnamed_1322
Caption: of the data, the clusters of co-expression (subsequently referred to as modules, Supplemental Table **2**)  Supplemental Table 2

Genes (5): LRAT, MGAT5B, PTGDS, RBP7, ZNF689
Column: 41540_2019_90_MOESM4_ESM.xlsx-CRC_GeneSets-Unnamed_1324
Caption: of the data, the clusters of co-expression (subsequently referred to as modules, Supplemental Table **2**)  Supplemental Table 2

Genes (5): LRP2BP, MIIP, PTHLH, RCAN2, ZNHIT2
Column: 41540_2019_90_MOESM4_ESM.xlsx-CRC_GeneSets-Unnamed_1329
Caption: of the data, the clusters of co-expression (subsequently referred to as modules, Supplemental Table **2**)  Supplemental Table 2

Genes (5): LRP5, MINK1, PTN, RCBTB2, ZNRF1
Column: 41540_2019_90_MOESM4_ESM.xlsx-CRC_GeneSets-Unnamed_1330
Caption: of the data, the clusters of co-expression (subsequently referred to as modules, Supplemental Table **2**)  Supplemental Table 2

Paper: PMC6459838 (part 35 of 35)
